Paper: PMC7779561
Gene lists read by software from the paper's tables and supplementary files (Rummagene). Names were converted to human gene symbols, whatever the organism studied; row order is not kept.

Column: fcell-08-606289.nxml--Gene
Caption: using the 2–ΔΔCt method. The primer sequences used in present study are listed in **Table 2**  The primer sequences used for quantitative real-time PCRPOSTNSOSTRUNX2COL1A1OSXOPNβ-cateninAxinGSK3βGAPDH
Genes (6): GAPDH POSTN COL1A1 RUNX2 SPP1 SOST
